Paper: PMC8379747
Source: Rummagene, which extracts columns of genes from supplementary tables. Genes are given as human symbols even where the study used another organism, and not in the table's order.

Column: 12887_2021_Article_2818.nxml--Unnamed_0
Caption: TNF-α were determined in different NEC stage patients and controls. As shown in Fig. **2**  Pearson’s analysis for the correlation among HMGB1, I-FABP and inflammatory factors in neonatal NEC patients and suspected stage I NEC patientsHMGB1PI-FABPCRPIL-1βIL-6TNF-α
Genes (5): CRP FABP2 HMGB1 IL6 OCA2
